Paper: PMC13664542
Gene lists read by software from the paper's tables and supplementary files (Rummagene). Names were converted to human gene symbols, whatever the organism studied; row order is not kept.

Column: v1.xml-Table_2-Classification
Genes (7): PTEN KRAS FBXW7 ATM APC SMAD4 NRAS

Column: v1.xml-Table_3-Gene
Genes (6): KRAS TP53 BRAF PTEN ATM APC
